Paper: PMC13677207
Gene lists read by software from the paper's tables and supplementary files (Rummagene). Names were converted to human gene symbols, whatever the organism studied; row order is not kept.

Column: jrd-72-5-756-s001.pdf-0-Gene
Genes (13): TLR4, CXCL8, IL6, NR3C2, IL1B, HSD11B1, GAPDH, NR3C1, CYP21A2, TNF, TLR2, CYP11B1, HSD11B2
